Paper: PMC8765667 (part 3 of 7)
Gene lists read by software from the paper's tables and supplementary files (Rummagene). Names were converted to human gene symbols, whatever the organism studied; row order is not kept.

Column: pbio.3001065.s013.xlsx-Metascape_Annotation_UP-Gene_Symbol
Genes (1405): A1BG, A2M, AADAC, AASDH, AASS, ABCE1, ABHD3, ABHD6, ABI2, ABL2, ACER2, ACHE, ACRBP, ACSBG2, ACSL1, ACSL6, ACTN2, ACTR6, ADAM8, ADAP2, ADAR, ADCY10, ADGRF3, ADM5, AEBP2, AEN, AFDN, AFF4, AGMAT, AGO2, AGR2, AGR3, AHCTF1, AHSA1, AIFM3, AIM2, AJM1, AKAP9, ALB, AMOT, AMOTL2, AMPD3, ANGPT2, ANKLE2, ANKRD1, ANKRD12, ANKRD24, ANKRD26, ANKRD33B, AOC2, AOC3, AP3M1, AP3M2, APOA1, APOBEC3A, APOBEC3B, APOBEC3F, APOBEC3G, APOL1, APOL2, APOL6, APTX, AQP6, ARAP2, ARFGEF2, ARG2, ARHGAP21, ARHGAP5, ARHGAP9, ARHGDIG, ARHGEF38, ARID4B, ARIH1, ARL5B, ARMCX2, ARMCX5-GPRASP2, ARRDC3, ATAD2B, ATAD3C, ATF3, ATF7IP, ATOSA, ATP2B3, ATP2C1, ATR, AUP1, AVIL, AZI2, B3GALNT2, B3GNT4, BACH2, BAG2, BAG3, BANF1, BANP, BATF, BATF2, BAZ1A, BAZ2B, BBC3, BCCIP, BCL2, BCLAF1, BCO2, BDKRB2, BHLHE41, BIRC2, BLNK, BLZF1, BMAL2, BMI1, BMPR2, BRAF, BRCA2, BRIP1, BRIX1, BTBD8, BTC, BTG1, BTLA, BTRC, C11orf65, C11orf96, C17orf67, C19orf38, C1GALT1, C21orf91, C2CD4B, C2orf42, C2orf66, C6orf62, C9, CABP5, CACNA1I, CACYBP, CALCRL, CALR, CAMSAP2, CAP2, CAPN15, CAPN7, CASP1, CASP8, CASP9, CASS4, CATSPER3, CATSPERE, CBARP, CBFB, CBLB, CCAR1, CCDC116, CCDC117, CCDC154, CCDC194, CCDC66, CCDC68, CCDC93, CCNA2, CCNC, CCNJ, CCNL1, CCNT2, CCNYL1, CCP110, CCR1, CCT3, CCT4, CCT5, CCT6A, CD274, CD2AP, CD38, CD55, CD83, CDC14A, CDHR2, CDK17, CDKAL1, CDKL5, CEBPZ, CEL, CEMIP2, CEP126, CEP162, CEP350, CEP44, CEPT1, CERT1, CETN3, CFAP263, CFAP96, CGAS, CGB7, CGGBP1, CHD1, CHD2, CHD7, CHD9, CHMP2B, CIART, CKS2, CLASP1, CLASP2, CLDN12, CLDN15, CLEC18B, CLIP1, CLK1, CLK3, CLK4, CMPK2, CMTR1, CNKSR3, CNPY3, CNST, COBL, COL24A1, COL25A1, COL6A3, COMMD2, COMP, COPS2, CPEB2, CPEB3, CPEB4, CRB1, CREB3L1, CREB5, CREBBP, CREBRF, CREG1, CRELD1, CRISPLD1, CRNKL1, CRY1, CRYZL1, CSF1, CSF3, CSNK1A1, CSRNP1, CTDSP2, CTDSPL2, CTU1, CUL4B, CWC22, CXCL10, CXCL11, CXCL2, CXCL3, CXCL9, CYLD, DAAM1, DCAF4L1, DCLRE1C, DCP1A, DCUN1D1, DDIT3, DDX6, DDX60, DDX60L, DEDD2, DENND1B, DENND4A, DENND5A, DENND5B, DERL2, DFFA, DGKH, DHX34, DHX36, DHX58, DIPK1A, DLX2, DNAH14, DNAH17, DNAJA1, DNAJA4, DNAJB1, DNAJB4, DNAJB9, DNAJC25, DNASE1, DNASE1L2, DOCK4, DOK2, DONSON, DROSHA, DSE, DTX3L, DUOX2, DUOXA2, DUSP1, DUSP10, DUSP4, DYNLL2, DYNLRB2, DYRK1A, DYRK2, E2F3, E2F5, ECT2L, EDN1, EEA1, EED, EFCAB13, EFCAB7, EFNA5, EGR1, EHD4, EID3, EIF2AK2, EIF2AK3, EIF4A1, EIF4A2, ELF1, EMSY, ENDOD1, ENO2, ENO3, EPC1, EPC2, EPN2, EPS15, EPS8, EPSTI1, ERCC6L2, ERG28, ERP44, ERVH48-1, ESAM, ESCO1, ESF1, ESPNL, ESRRG, ETNK1, ETV7, EVC2, EVI5, EXOC3L1, EXPH5, FAF2, FAIM2, FAM111A, FAM133B, FAM193A, FANCA, FANCL, FAP, FASTK, FBF1, FBN2, FBXO38, FBXO39, FBXW7, FCN3, FERMT3, FERRY3, FGD2, FGF13, FGF17, FGF18, FGFR1OP2, FHIP1B, FKBP3, FKBP4, FLACC1, FLCN, FMR1, FNBP1, FNBP1L, FNDC3A, FNDC3B, FNIP1, FNIP2, FNTA, FOCAD, FOSL1, FOXJ3, FOXO1, FOXP1, FRA10AC1, FRMD3, FRS2, FRYL, FTCD, FUT8, FXR1, FYTTD1, GABPA, GABPB1, GABPB2, GADD45B, GAL3ST1, GARIN4, GAS2L3, GBP1, GBP4, GBP5, GCA, GCC2, GCM1, GCNA, GCNT4, GDF15, GDI1, GFM2, GGCX, GIN1, GKAP1, GLP2R, GLS, GMNC, GMPR, GNA13, GNAQ, GNB1L, GNB3, GNB4, GNG5B, GOLGA4, GOLGA6L4, GOPC, GORAB, GPATCH2, GPBP1, GPR162, GPR180, GPX8, GRHL3, GRIK5, GRIN3A, GRIP2, GSDMB, GSK3B, GTF2A1, GTF3C3, GTF3C4, GTPBP2, GULP1, H1-4, H2AC11, H2AC13, H2AC6, H2AC8, H2BC12, H2BC15, H2BC21, H2BC4, H2BC5, H2BC6, H2BC7, H2BC8, H2BC9, H3-3B, H3C10, H3C12, H3C6, H3C8, H4C4, H4C8, HAPLN2, HAPSTR1, HDAC9, HDX, HEATR6, HELQ, HELZ2, HEMK1, HERC4, HERC5, HERC6, HES1, HESX1, HGFAC, HHATL, HIBCH, HIGD2B, HIVEP1, HIVEP2, HLF, HMGB2, HNRNPA3, HNRNPC, HNRNPH3, HOOK3, HP1BP3, HPRT1, HS3ST2, HSBP1, HSF4, HSH2D, HSP90AA1, HSP90AB1, HSP90B1, HSPA14, HSPA4, HSPA4L, HSPA5, HSPA6, HSPA8, HSPD1, HSPE1, HSPH1, HTR2B, HYCC2, ICAM1, ICAM2, IDO1, IFI16, IFI27, IFI35, IFI44, IFI44L, IFI6, IFIH1, IFIT1, IFIT2, IFIT3, IFIT5, IFITM1, IFITM3, IFNB1, IFNL1, IFNL2, IFNL3, IGIP, IKZF3, IL10RA, IL11, IL12A, IL16, IL18RAP, IL32, IL4I1, IL6, IL6ST, ING3, INO80, INTS6, INTS8, INTU, IPCEF1, IRAK2, IRF1, IRF5, IRF7, ISCA1, ISG15, ISG20, ITGA10, ITGA7, ITGAM, ITGB3, ITGB8, ITLN2, ITPR1, ITSN2, JAK2, JAML, JMJD1C, JMY, JSRP1, JUN, KANSL1L, KAT2A, KAT6A, KCND1, KCNJ14, KCNN1, KCTD6, KDM6B, KIAA0753, KIAA1614, KIF27, KIF2C, KITLG, KLC2, KLF10, KLF12, KLF6, KLHDC7B, KLHL12, KLKB1, KLRD1, KMO, KMT2E, KRABD5, LAMA2, LAMP3, LAP3, LARP4, LARS2, LATS1, LATS2, LCA5L, LCAT, LCLAT1, LCOR, LCP2, LEMD3, LEPR, LETM2, LGALS9, LIFR, LIPT1, LLPH, LMAN2L, LNPEP, LNX1, LONRF3, LRIF1, LRP5, LRRC15, LRRC24, LRRC3, LRRC37B, LRRCC1, LRRIQ1, LSMEM1, LSMEM2, LTBP1, LTV1, LURAP1, LYG1, LYRM1, LYRM7, LYST, MACC1, MAFF, MAGI1, MAGI3, MAGOHB, MAK, MAMDC4, MAML2, MANF, MAP1LC3B2, MAP3K1, MAP3K12, MAP3K13, MAP3K14, MAP3K20, MAP3K4, MAP4K3, MAPK14, MARCKS, MASTL, MB21D2, MBNL2, MCHR1, MCMDC2, MCTP2, MCU, MCUB, MDM2, MDN1, ME2, MED13, MEFV, MERTK, METRN, METTL21A, METTL27, MFSD12, MGA, MIA3, MIB1, MIB2, MICAL2, MID1IP1, MIDEAS, MIER1, MINDY2, MIOS, MIS12, MKLN1, MKNK2, MLEC, MLKL, MMP13, MMP25, MNS1, MORC3, MPHOSPH6, MPHOSPH8, MPHOSPH9, MPP2, MRC1, MRPL1, MRPL18, MRPL33, MSANTD2, MSH4, MT-ATP8, MT-ND3, MT-ND6, MT2A, MTCH1, MTERF1, MTUS1, MUC15, MX1, MX2, MYCBP2, MYD88, MYH3, MYO16, MYO7A, MYOZ3, MYRFL, N4BP1, N4BP2L2, N4BP3, NAA15, NAA16, NADSYN1, NAF1, NAMPT, NAT1, NAV2, NBL1, NBPF10, NCBP1, NCF1, NDUFC2, NEB, NEDD4, NEDD4L, NEDD9, NEK10, NEMF, NEXN, NFAT5, NFIL3, NFKB1, NFKB2, NFKBIA, NFKBIE, NFKBIZ, NHLH1, NIBAN3, NID1, NIPBL, NKPD1, NLRC5, NMI, NMNAT2, NOCT, NOL8, NOP58, NPC1L1, NPFFR2, NPHS1, NPTXR, NPW, NR1D1, NR1D2, NR3C1, NR4A3, NR5A1, NR6A1, NSD3, NSRP1, NT5C2, NT5C3A, NT5DC3, NUAK2, NUB1, NUDT4, NUDT9, NUFIP2, NUMBL, NUP153, NWD2, OAS1, OAS2, OAS3, OASL, ODC1, OGA, OGFOD1, OGT, OIT3, OMA1, OOSP3, OPTN, OR2B6, OR51E1, OR52N4, OSM, OTUD4, OVOL1, P2RX6, P4HA1, P4HA2, PAIP2B, PALMD, PALS1, PAN2, PAPOLA, PARP10, PARP12, PARP14, PARP8, PARP9, PATL1, PATL2, PAXBP1, PCBD1, PCDH17, PCF11, PCGF5, PCMTD1, PDCD1LG2, PDE10A, PDE4D, PDIA2, PDIA6, PDLIM3, PDP1, PDS5A, PER1, PER2, PER3, PEX12, PGAP1, PGGHG, PGRMC2, PHACTR4, PHAF1, PHC3, PHF11, PHF14, PHF20, PHIP, PHLPP1, PHLPP2, PI4K2B, PIGA, PIGF, PIK3AP1, PIP, PIP4K2A, PIP5K1A, PKD1, PKN2, PKNOX1, PKP4, PLA2G4C, PLA2G6, PLAAT2, PLAU, PLAUR, PLD1, PLEKHG2, PLIN4, PLK2, PLOD1, PLOD3, PLPBP, PLSCR1, PLVAP, PLXNA3, PMAIP1, PMEPA1, PML, PNPT1, PNRC1, POLG2, POLK, POU2F2, PPDPF, PPID, PPIG, PPIL4, PPM1D, PPM1J, PPM1K, PPME1, PPP1R12A, PPP1R15A, PPP1R15B, PPP2R2A, PPP2R5E, PPP4R1, PPP4R2, PPP4R3A, PPP4R3B, PRAM1, PRDM6, PREPL, PRICKLE1, PRICKLE2, PRKCH, PRPF38A, PRPH, PRRG4, PSD3, PSPN, PTBP2, PTCH1, PTGES3, PTGS2, PTOV1, PURA, PUS10, PWWP3A, PXK, PXT1, PYGM, QKI, QRICH2, RAB13, RAB21, RAB30, RABEP1, RABGAP1L, RAC3, RAD51AP2, RAD52, RALGPS2, RANBP10, RANBP2, RAPGEF2, RASEF, RASGEF1B, RASGRF1, RASGRP3, RASSF10, RASSF6, RB1CC1, RBBP5, RBBP6, RBM11, RBM12B, RBM14, RBM15, RBM25, RBM26, RBM27, RBM39, RBM48, RBMS1, RBMXL1, RC3H1, RCC1, RCN3, RDH10, REDIC1, REL, RELB, RELN, RESF1, REV1, REV3L, RFX2, RGCC, RGS1, RGS5, RGSL1, RICTOR, RIF1, RIGI, RIOK3, RIPK2, RIT1, RLF, RLIM, RMND5A, RND3, RNF103, RNF111, RNF112, RNF138, RNF144B, RNF169, RNF213, RNFT1, ROCK1, RORA, RORB, RPAP1, RPAP2, RPF2, RPGR, RPRD2, RPS27L, RSAD2, RSBN1L, RSF1, RSKR, RSRC2, RTP4, RUFY4, RUNX2, SAMD15, SAMD4A, SAMD9, SAMD9L, SAMTOR, SATB2, SCAF8, SCAMP4, SCLT1, SCO2, SCOC, SDF2, SEC11C, SEC24A, SEC62, SEMA3A, SENP1, SENP6, SEPTIN4, SERP1, SERPINH1, SERPINI2, SERTAD1, SERTAD2, SETD2, SETX, SGMS2, SH2B3, SHD, SHFL, SHROOM1, SIRPB2, SIRT1, SIX5, SKIL, SLC10A6, SLC15A3, SLC16A13, SLC19A2, SLC22A1, SLC23A3, SLC25A13, SLC25A28, SLC25A51, SLC26A6, SLC26A7, SLC30A1, SLC33A1, SLC39A10, SLC3A1, SLC3A2, SLC43A2, SLC46A1, SLC5A3, SLC5A6, SLC8A2, SLCO5A1, SLF2, SLFN12, SLFN5, SLFNL1, SLK, SMAD1, SMAD6, SMC4, SMCHD1, SMCO2, SMIM18, SMIM31, SNAP23, SNIP1, SNRNP48, SNRPB2, SNX16, SNX3, SOCS1, SORBS1, SOX4, SOX6, SP100, SP110, SP140, SP140L, SP4, SPACA9, SPACDR, SPAG17, SPAG9, SPART, SPATS2L, SPDYA, SPDYC, SPEF2, SPIRE1, SPR, SPRED1, SPRED2, SPRED3, SPTLC2, SQSTM1, SREK1, SRFBP1, SRGAP1, SRRM5, SRSF1, SRSF3, SRSF7, SSC5D, SSTR2, ST13, STAG1, STARD5, STAT1, STAT2, STAT6, STEAP4, STIP1, STK17B, STX11, STX19, STX1B, STXBP1, SUCO, SUGT1, SUZ12, SWT1, SYNJ1, SYVN1, TAB3, TAF1, TAF12, TAF1D, TAF4B, TAGAP, TBC1D15, TBC1D22B, TBCK, TBK1, TBL1XR1, TBX4, TCAP, TCERG1, TCF7L2, TCIM, TCP1, TCP11L2, TDRD7, TENT4B, TENT5A, TESC, TET2, TET3, TEX29, TFCP2, TFRC, TG, TGFB2, TGS1, THAP2, THAP3, THAP9, THBS1, THEMIS2, THNSL1, THSD7A, TIAM2, TICAM1, TIGD7, TIPARP, TJAP1, TLE4, TLK1, TLK2, TLR10, TLR3, TLR5, TM2D2, TMA7, TMC6, TMCO4, TMEM119, TMEM140, TMEM156, TMEM170A, TMEM171, TMEM269, TMEM62, TMEM87B, TMEM88, TMF1, TMOD4, TNFAIP2, TNFAIP3, TNFAIP6, TNFRSF10D, TNFRSF9, TNFSF10, TNFSF13B, TNNT2, TOB2, TOGARAM2, TOPORS, TOR1AIP1, TOR1B, TPPP, TRA2A, TRA2B, TRAF2, TRANK1, TRAPPC5, TRIM14, TRIM21, TRIM22, TRIM25, TRIM36, TRIM38, TRIM5, TRIM52, TRIML2, TRIP11, TRIP12, TRMT10A, TRMT112, TRMT13, TRPS1, TSC22D2, TSPAN13, TSPYL4, TTC17, TTC21B, TTC36, TTF1, TUBB1, TUBB3, TUBE1, TUT7, TXK, TXLNG, TYMP, TYW5, U2SURP, UBA2, UBA6, UBAP1L, UBASH3A, UBE2B, UBE2D1, UBE2D3, UBE2L6, UBE2U, UBLCP1, UBN2, UBQLNL, UBR2, UBR5, UBTF, UCP3, UGCG, USP15, USP18, USP21, USP25, USP31, USP42, USP45, USP47, USP6NL, USP7, USP9X, USPL1, UTP15, UTP6, UTRN, UVRAG, VASH1, VASH2, VCPIP1, VIRMA, WAC, WAPL, WARS1, WASHC4, WBP1, WDFY1, WDFY4, WDR33, WDR35, WDR43, WDR6, WDR87, WEE1, WFDC11, WFIKKN1, WFS1, WHRN, WNK1, WNK4, WTAP, WWC2, WWC3, XAF1, XKR8, XPO1, XPO6, XRN1, YJEFN3, ZBED8L, ZBP1, ZBTB1, ZBTB10, ZBTB11, ZBTB2, ZBTB20, ZBTB21, ZBTB33, ZBTB38, ZBTB41, ZBTB43, ZC3H12C, ZC3H13, ZC3H15, ZC3H18, ZC3H4, ZC3H7A, ZC3H8, ZC3HAV1, ZCCHC2, ZCCHC8, ZDHHC17, ZFAND4, ZFP2, ZFYVE16, ZGLP1, ZMYM1, ZNF117, ZNF14, ZNF140, ZNF143, ZNF160, ZNF165, ZNF184, ZNF189, ZNF195, ZNF233, ZNF267, ZNF274, ZNF28, ZNF280D, ZNF292, ZNF317, ZNF329, ZNF334, ZNF337, ZNF341, ZNF37A, ZNF385C, ZNF397, ZNF420, ZNF432, ZNF433, ZNF439, ZNF44, ZNF441, ZNF442, ZNF460, ZNF462, ZNF471, ZNF473, ZNF493, ZNF507, ZNF510, ZNF518A, ZNF525, ZNF532, ZNF543, ZNF569, ZNF583, ZNF596, ZNF608, ZNF610, ZNF616, ZNF627, ZNF630, ZNF638, ZNF639, ZNF644, ZNF646, ZNF654, ZNF681, ZNF737, ZNF749, ZNF761, ZNF766, ZNF768, ZNF799, ZNF808, ZNF816, ZNF841, ZNF844, ZNF845, ZNF879, ZNF888, ZNF91, ZNF92, ZNFX1, ZNHIT6, ZSCAN22, ZSCAN26, ZSWIM6

Column: pbio.3001065.s013.xlsx-Metascape_Annotation_Down-original_id
Genes (1290): AACS, ABCA12, ABCA5, ABCC10, ABCD4, ABHD14B, ABHD8, ABLIM2, ABTB1, ACADL, ACADVL, ACAP3, ACAT2, ACO1, ACOT2, ACSF2, ACSL5, ACSS1, ACTG2, ACTN1, ACTR1A, ACTR1B, ADCY6, ADGRB2, ADGRG1, ADH7, ADK, ADRM1, ADTRP, AFAP1L1, AGAP3, AGFG2, AHDC1, AK1, AKAP17A, AKAP8L, AKR1A1, AKR1C1, AKR7L, ALAS1, ALDH16A1, ALDH3A1, ALDH3B2, ALG1, ALKBH3, ALKBH5, ALKBH7, ALPK3, ALS2CL, AMPD2, ANAPC11, ANAPC2, ANG, ANKK1, ANKRD13D, ANKRD52, ANKRD65, ANKRD9, ANKS3, ANKS6, ANKUB1, ANO8, ANPEP, ANXA8, AP1B1, AP1G2, AP1S1, AP2A1, AP2M1, AP5S1, APEH, APEX1, APRT, AQP3, ARAP1, ARC, ARF5, ARFGAP1, ARFRP1, ARHGAP33, ARHGEF1, ARHGEF16, ARHGEF37, ARHGEF39, ARK2C, ARMC6, ARMCX4, ARRB1, ARRDC1, ARVCF, ASB13, ASB9, ASIC1, ASL, ASMTL, ASPG, ASPM, ASPSCR1, ATAD3A, ATAD5, ATG16L2, ATG4B, ATG4D, ATP13A1, ATP13A2, ATP2A3, ATP5F1A, ATP5F1D, ATP5PO, ATP6AP1, ATP6V0E2, ATP6V1F, AURKA, AURKB, AVPI1, B2M, B3GNT2, B3GNT9, B4GALT2, BAD, BAG1, BAP1, BBLN, BCAP31, BCAT1, BCKDK, BCL2L1, BCL7B, BDNF, BICDL1, BICDL2, BIRC5, BLACAT1, BLM, BLTP2, BMF, BORCS8, BPI, BPIFB1, BPNT2, BRAT1, BTBD2, BTG2, BTNL8, BUB1B, C11orf16, C15orf62, C16orf86, C1orf210, C1orf74, C4orf54, C9orf50, CA13, CA14, CACNG4, CALCOCO1, CALML5, CAMK2G, CAMSAP3, CAPG, CAPN1, CAPN10, CAPN15, CAPNS1, CARD19, CARS2, CAVIN2, CBX4, CBX7, CBX8, CC2D1B, CCDC106, CCDC107, CCDC124, CCDC150, CCDC159, CCDC184, CCDC40, CCDC69, CCDC80, CCDC9B, CCM2, CCN1, CCN2, CCNB2, CCNE1, CCNH, CCNP, CCT6B, CD14, CD164L2, CD177, CD320, CD6, CDAN1, CDC25A, CDC42BPG, CDCA3, CDIPT, CDK10, CDK9, CENPO, CENPT, CEP250, CEP55, CES2, CES3, CFAP410, CFAP73, CGN, CHCHD6, CHMP2B, CHMP6, CHPF2, CHRNA9, CHST12, CHTF18, CIAO2B, CIP2A, CIT, CIZ1, CLCN6, CLCN7, CLDN1, CLDN22, CLDN3, CLEC7A, CLIC3, CLIP4, CLPP, CLYBL, CNFN, CNGA3, CNIH2, CNTN5, CNTROB, COG8, COL9A2, COLGALT1, COMMD4, COMMD5, COMMD9, COMT, COMTD1, COPE, COPS6, CORO1B, COX14, CPAMD8, CPTP, CREBZF, CRIP2, CROCC, CRYBG2, CSNK1A1L, CSNK1G2, CTBP1, CTNNBIP1, CTSD, CTSH, CTXN1, CUL7, CUL9, CX3CL1, CYB561A3, CYB5R1, CYB5R3, CYB5R4, CYBA, CYC1, CYP27A1, CYP2W1, CYP4F12, CYP4F3, CYSRT1, D2HGDH, DAG1, DAGLA, DAPK3, DBNDD1, DCAF16, DCPS, DCTN1, DCTN2, DCTN3, DCTPP1, DDB2, DDHD2, DDRGK1, DDX54, DEF8, DEGS2, DELE1, DENND3, DENND6B, DEPDC1B, DEPDC5, DEXI, DGCR2, DGCR6L, DGKQ, DGKZ, DHCR7, DHX30, DIAPH3, DLG4, DLGAP5, DMBT1, DNAAF3, DNAAF5, DNAAF8, DNAJB12, DNAJC17, DNAJC4, DNASE1L1, DNASE1L3, DNASE2, DNM2, DOK4, DOLK, DPEP2, DPP7, DRC3, DUS1L, DUSP2, DUSP5, DVL1, DYNC2I2, DYNLT4, E2F1, E2F7, E4F1, EBP, ECM2, EDEM1, EDN2, EEF2, EFHC2, EGR2, EGR3, EHBP1L1, EIF4EBP1, EIF6, ELF3, ELMO3, ELOB, ELP6, EMB, EMC10, EML2, EML3, ENDOG, ENGASE, ENO1, ENOX1, EOGT, EOLA2, EPN1, EPN3, EPPIN, EPS8L2, ERBB4, ERCC1, ERICH6, ERMAP, ERMN, ERRFI1, ESPL1, ESPN, ESRRA, ETNK2, ETS1, EVA1B, EVPL, EXD3, EXO1, EXOC3, EXOSC4, FAAP100, FADS1, FADS2, FAHD2A, FAM107A, FAM117A, FAM193B, FAM216A, FAM221B, FAM89B, FANCI, FARSA, FASN, FASTK, FASTKD4, FBRSL1, FBXL15, FBXO2, FBXO4, FBXO44, FBXW5, FBXW9, FCGRT, FCHO1, FCSK, FDPS, FEN1, FGFRL1, FHIP2B, FHOD1, FIBP, FIS1, FKBP8, FLYWCH1, FOLR1, FOXJ1, FOXO4, FOXRED1, FPGS, FPGT-TNNI3K, FRAT1, FRMD8, FUCA2, FUOM, FUT3, FUT6, FZD10, G6PC3, G6PD, GAA, GADD45GIP1, GALM, GALNT12, GALNT18, GAPDH, GAS2L1, GAS6, GCHFR, GDPD2, GEM, GET3, GFER, GGA1, GGT6, GGT7, GHDC, GHRL, GINS4, GIPC1, GIPR, GIT1, GJB5, GK5, GLB1, GLYCTK, GMPPB, GPAA1, GPER1, GPR162, GPRC5C, GPS1, GPX1, GPX2, GRK6, GRTP1, GSN, GSS, GTF3C1, GTF3C2, GTF3C5, GTPBP3, GTSE1, GUK1, GYS1, H1-0, H3-3A, HACL2, HAGH, HAGHL, HCFC1R1, HDAC11, HDAC3, HDGFL2, HECTD3, HELLS, HEXD, HGH1, HGS, HID1, HIF1A, HIF3A, HIP1R, HJURP, HK1, HLF, HMCN2, HMG20B, HMGA1, HOOK2, HRAS, HROB, HSPB1, HTR3D, HTRA2, HYAL2, IDH3B, IDH3G, IDUA, IER2, IFT27, IGF2BP3, IGFBP2, IGFBP3, IGFBP7, IGSF10, IL17RC, IL17RE, IL1R2, IL22RA1, ILK, INAVA, INCENP, INPP5J, INPPL1, INTS1, INTS11, INTS5, IPO13, IQGAP3, IQSEC1, IRF2BPL, IRS2, ISOC2, ITGA3, ITGAL, ITPRIP, JAKMIP3, JMJD8, JOSD2, JPH2, JRK, JUNB, KANK2, KANSL3, KAT2A, KAZN, KCNH3, KCNK5, KDM4B, KDM8, KIAA2013, KIF14, KIF18B, KIF1C, KIF20A, KIF22, KIF23, KIFC3, KLC2, KLC4, KLHDC8A, KLHL17, KLHL21, KLHL22, KLK5, KNL1, L3HYPDH, LAGE3, LAMB2, LANCL2, LAPTM5, LARP6, LASP1, LBH, LCK, LIMK2, LIPC, LLGL2, LMAN2, LMF1, LMO2, LMOD1, LPCAT3, LPIN3, LRCH4, LRP1, LRRC14, LRRC36, LRRC39, LRRC8E, LTK, LYNX1, LYPD2, LYPD3, LYPLA2, LZTR1, LZTS3, MAFG, MAGED1, MAGEF1, MAGIX, MAL, MAN1B1, MAN2B1, MAN2C1, MAP2K2, MAP2K6, MAP3K3, MAP3K8, MAP4K2, MAPK3, MAPK8IP3, MAPKBP1, MARCHF7, MARCHF9, MAST3, MBD3, MBD6, MCF2L2, MCM2, MCM4, MCM5, MCOLN1, MCRS1, MDH2, ME1, MECR, MED16, MED24, MEGF8, METTL25, METTL25B, METTL26, MFSD1, MFSD2A, MFSD2B, MGAT3, MIB2, MICALL2, MIF4GD, MIGA2, MINK1, MKI67, MLST8, MMP24OS, MMS19, MOGS, MOSPD3, MPG, MPPED1, MROH1, MRPL14, MRPL28, MRPL34, MRPL37, MRPL41, MRPL55, MRPS26, MRPS34, MSLN, MT-CO1, MT-CO3, MTA1, MTA3, MTFR2, MTG1, MTHFD1, MTNR1A, MUC1, MUS81, MVD, MVK, MXD4, MYH14, MYL6B, MYO15B, MYORG, MYOT, MZT2B, NAA38, NAA40, NAGLU, NAT2, NBEAL2, NCAPG2, NCAPH, NCF2, NCKAP5L, NCLN, NDRG4, NDUFA11, NDUFB10, NDUFB7, NDUFB8, NDUFS7, NDUFS8, NDUFV1, NECAB3, NEIL1, NEK8, NELFB, NEURL2, NHERF2, NHLRC4, NHP2, NHSL3, NIBAN2, NIPSNAP2, NLRX1, NMB, NME3, NME4, NMU, NOL6, NOP53, NOXA1, NOXO1, NPAS1, NPBWR1, NPEPL1, NPM2, NPRL2, NR2E3, NR2F6, NR4A1, NRBP2, NRSN2, NSMCE2, NSMCE4A, NT5C, NT5DC2, NTHL1, NUAK2, NUBP2, NUDT1, NUDT16L1, NUDT22, NUDT3, NUP93, NYAP1, OAZ1, OBSL1, OMP, OPLAH, OSBPL7, OSGIN1, OTUB1, OXA1L, OXGR1, OXTR, P2RX4, P4HTM, PABPC3, PACS2, PACSIN3, PAFAH1B3, PANX2, PARD6A, PARP3, PARPBP, PBK, PBXIP1, PC, PCBD2, PCCB, PCDH1, PCED1B, PCIF1, PCSK1N, PCSK7, PDE4A, PDE6A, PDE7B, PDHB, PDIA5, PDK1, PDK2, PEMT, PER3, PEX10, PEX14, PFKFB2, PGAM1, PGAP3, PGAP6, PGD, PGLS, PGP, PGPEP1, PGS1, PHB1, PHB2, PHETA1, PHEX, PHF7, PHOSPHO1, PI3, PICK1, PIDD1, PIF1, PIGL, PIGQ, PIGR, PIH1D1, PIK3IP1, PIM1, PIMREG, PINK1, PIP5KL1, PIR, PKD1, PKM, PLA2G3, PLB1, PLCD1, PLD2, PLD3, PLEKHD1, PLEKHJ1, PLIN3, PLOD1, PLPP1, PLTP, PLXNB3, PLXND1, PMEL, PMF1, PMM1, PMVK, PNKD, PNKP, PNPLA2, PNPLA3, PNPLA6, POGLUT3, POLD1, POLE2, POLL, POLQ, POLR3H, POLRMT, POMGNT2, POMT1, POR, POU2AF3, POU6F1, PPP1CA, PPP1R12C, PPP1R16B, PPP1R26, PPP1R7, PPP6R1, PPP6R2, PRADC1, PRDM15, PRDX2, PRKRIP1, PRR11, PRR12, PRR22, PRR36, PRR5L, PRRG2, PRRT3, PRSS36, PSCA, PSD, PSD4, PSKH1, PSMB5, PSMC3, PTDSS1, PTGES2, PTK7, PTOV1, PTPN23, PTPRQ, PTRHD1, PTTG1, PWWP3A, PYCARD, QARS1, QPCTL, QPRT, R3HDM4, RAB11B, RAB11FIP5, RAB1B, RAB26, RAB34, RABAC1, RABEP2, RABL6, RACK1, RAD51, RAD51D, RAET1G, RALGDS, RAMP1, RANGRF, RASAL3, RASD1, RASSF1, RASSF4, RAVER1, RBM3, RBM4, RBM42, RDH12, REEP2, REEP4, REN, RETREG2, RETSAT, REX1BD, RFC3, RHBDD2, RHBDD3, RHOT2, RHOV, RHPN1, RILPL2, RIPK4, RND2, RNF123, RNF126, RNF166, RNF167, RNF215, RNF220, RNF26, RNPEPL1, RPL13, RPL13A, RPL15, RPL22L1, RPL28, RPL3, RPL41, RPL7A, RPLP1, RPLP2, RPS19BP1, RPS2, RPS6KB2, RPS6KL1, RPSA, RPUSD1, RRM1, RRM2, RSAD1, RSPH9, RTKN2, S100A13, S100A4, S100A6, S100A7, S1PR4, SAA2, SACK1E, SAT1, SBF1, SCAMP2, SCAND1, SCAP, SCART1, SCGB2B2, SCGB3A1, SCN4B, SCNN1A, SCRN2, SDC4, SDR39U1, SELENOO, SEMA4C, SEMA4G, SERF2, SERINC2, SERPINA3, SFTPD, SFXN3, SFXN5, SGF29, SGSM2, SH2B1, SH3BP5L, SH3GLB2, SHARPIN, SHISA8, SHKBP1, SHMT2, SIGIRR, SIPA1, SLA2, SLAMF7, SLC10A1, SLC12A9, SLC16A11, SLC16A12, SLC16A13, SLC18B1, SLC20A2, SLC22A23, SLC23A1, SLC23A2, SLC25A10, SLC25A11, SLC25A12, SLC25A18, SLC25A25, SLC25A3, SLC25A45, SLC25A5, SLC25A6, SLC27A1, SLC27A4, SLC27A5, SLC28A3, SLC29A2, SLC2A1, SLC33A2, SLC35B2, SLC35E3, SLC36A4, SLC38A10, SLC39A13, SLC44A2, SLC47A2, SLC4A11, SLC4A2, SLC50A1, SLC66A2, SLC6A12, SLC6A6, SLC6A9, SLC75A1, SLC7A4, SLC7A5, SMARCA1, SMTNL2, SMYD3, SNAI3, SND1, SNRPB, SNX33, SNX4, SOWAHA, SPACA6, SPC24, SPDL1, SPG7, SPHK2, SPINT2, SPIRE2, SPMIP3, SPMIP4, SPPL2B, SPR, SPRYD3, SPSB3, SPTSSA, SREBF1, SRF, SSH3, SSNA1, ST6GALNAC4, STAR, STK11, STK11IP, STK16, STK25, STK36, STUB1, STX10, SUFU, SULT1A1, SUMF1, SUMO3, SUN2, SUSD2, SV2A, SYT5, SYTL1, TAB1, TAF1C, TAF6, TAF6L, TALDO1, TARBP1, TASP1, TBC1D10B, TBC1D16, TBC1D2B, TBC1D8, TBL3, TCEAL3, TCERG1, TCF25, TCF3, TCHH, TCN2, TCTA, TECPR1, TECR, TEDC2, TELO2, TENT5B, TEPSIN, TEX264, TFEB, TFPI2, TFRC, THAP11, THAP4, THEM6, THOP1, THRA, TIMM13, TKFC, TKT, TLE5, TMC6, TMCC2, TMCO4, TMCO6, TMED1, TMED3, TMEM109, TMEM115, TMEM120A, TMEM125, TMEM129, TMEM134, TMEM143, TMEM147, TMEM150A, TMEM160, TMEM161A, TMEM175, TMEM177, TMEM179B, TMEM18, TMEM190, TMEM198, TMEM200A, TMEM205, TMEM214, TMEM222, TMEM250, TMEM259, TMEM268, TMEM270, TMEM40, TMEM86A, TMEM9, TNFAIP2, TNFRSF18, TNNC1, TNNT3, TNPO2, TOB1, TOGARAM2, TOM1, TOMM20, TOMM20L, TOP2A, TOP3B, TOR2A, TOR4A, TP53I3, TPD52L1, TPRA1, TRABD2A, TRAF4, TRAF7, TRAP1, TRIB2, TRIM29, TRIM3, TRIOBP, TRMT11, TRMT2A, TROAP, TRPM3, TRPV4, TSC2, TSC22D3, TSC22D4, TSLIG3C, TSNAX, TSPO, TSR3, TST, TTC39A, TTYH3, TUBAL3, TUBGCP2, TUBGCP6, TUFM, TUFT1, TXNRD1, TXNRD2, TXNRD3, UBTD1, UBXN6, UCKL1, UCN2, UGT1A1, UHRF1, ULBP1, ULK1, UNC45A, UQCC3, UQCRC1, UROD, USF2, UVSSA, VAMP8, VASP, VAT1, VEGFB, VILL, VIM, VMA22, VMO1, VOPP1, VPS16, VPS18, VPS4B, VPS51, VSIG2, VSTM2L, VSTM5, VWA1, VWCE, VWF, WDR13, WDR45, WDR62, WDR77, WDR83, WFDC2, WIPI1, WIPI2, WNT9A, WSB1, XAB2, YIF1A, YIF1B, YIPF2, YIPF3, YPEL3, ZBTB16, ZBTB42, ZBTB45, ZC3H12A, ZC4H2, ZDHHC12, ZDHHC19, ZDHHC8, ZER1, ZFAND2B, ZFP36L2, ZFTRAF1, ZFYVE19, ZFYVE28, ZHX3, ZMYM3, ZNF205, ZNF219, ZNF335, ZNF358, ZNF428, ZNF444, ZNF513, ZNF598, ZNF629, ZNF692, ZNF703, ZNF76, ZNF768, ZNF784, ZNF787, ZNF821, ZNF837, ZNHIT2, ZNRD2, ZNRF1, ZSCAN4, ZWINT, ZXDC, ZZEF1
